Gene lists read by software from the paper's tables and supplementary files (Rummagene). Names were converted to human gene symbols, whatever the organism studied; row order is not kept.

Genes (10): ANAPC5, ANAPC7, BRCA2, E2F2, MCM2, MCM5, MCM6, MYC, WEE1, WT1
Column: v1.xml-TABLE_1-Positive_regulators

Paper: PMC2587147
